Paper: PMC11790705
Gene lists read by software from the paper's tables and supplementary files (Rummagene). Names were converted to human gene symbols, whatever the organism studied; row order is not kept.

Column: 12035_2024_4433_MOESM1_ESM.xlsx-Sheet1-HRGs
Genes (305): STC2, MDM2, CDKN3, PLAC8, CXCL8, EDN2, MMP9, MMP2, MAPK1, CP, BDNF, ISG20, NOS3, SRPX, BHLHE40, ATP7A, HIGD2B, GBE1, DTNA, GPI, DCN, IL1B, EPO, ALDOB, COL1A1, ACKR3, KDR, SPP1, RWDD3, PSMA7, PPARGC1A, BRS3, AMPD3, GAA, SP1, REST, HAS1, LOX, GALK1, RHOA, LDHA, INS, TGFB1, PGAM1, PIM1, PPP1R3C, TMEM45A, P4HA2, BCAN, SLC2A3, PYGM, CDKN1B, CCNG2, NOCT, PAM, SULT2B1, MAPK8, KDM3A, FOSL2, PPP1R15A, SOD1, MTOR, ARNT2, SDC4, INHA, HIF3A, WSB1, PPFIA4, MIF, VEGFC, CUL2, NDST2, ADM, FAM162A, ERO1A, HILPDA, TEK, MXI1, NFIL3, KLHL24, BCL2, PRKAA2, TNF, LARGE1, NOTCH1, IRS2, ENO1, ACE, ERRFI1, CA12, PRKCA, HSP90AA1, IGFBP1, B4GALNT2, SLC2A1, CCL2, CHST3, HIF1A, NDP, LXN, LDHC, ARNT, PDK1, FGF2, ANGPTL4, IL6, SRC, VEGFA, TKTL1, RORA, SELENBP1, SLC25A1, GPC1, PNRC1, ENO3, GLRX, HIF1AN, SERPINE1, KLF7, PFKFB4, ANGPT2, CRP, ZFP36, ALDOC, CREBBP, PTGS2, HYOU1, SETD2, P4HA1, CDKN1A, TPST2, NFE2L2, BNIP3L, SESN2, TPBG, SIRT1, MT2A, IGF1, PCK1, XPNPEP1, PFKFB3, PLIN2, PGK1, TGM2, HK2, CXCR4, PGM1, COL5A1, PDK3, ATF3, AK4, TES, HOXB9, TIPARP, CAVIN3, TLR4, NDST1, SDHB, PFKL, STAT3, EGLN2, CYB5R3, MRPS17, EGR1, TGFBI, ADORA2B, HIPK2, FLT1, HDLBP, DDIT4, GPC3, GAPDH, GAPDHS, PKM, DPYSL4, BNIP3, ETS1, SDC3, GCK, HEXA, RBPJ, B3GALT6, SLC6A6, HIGD1C, AKT1, BGN, EFNA1, HSPA5, CCN5, PGF, CCN2, EGLN1, NCAN, CASP6, CDKN1C, KDELR3, PRDX5, PKLR, ANXA2, CXCL12, TP53, CSRP2, GYS1, XDH, ALKBH5, F3, CAVIN1, FOXO3, ACOT7, BTG1, TH, KIF5A, CHST2, LRP5, EXT1, SCARB1, NDRG1, EGLN3, EGFR, CASP3, ENG, NFKB1, HIGD1A, CREB1, MYH9, CASP9, NOS1, GRHPR, S100A4, CCN1, TNFAIP3, PGM2, VHL, IER3, MAP3K1, GCNT2, HIGD1B, CAMK4, TPI1, PKP1, NAGK, RRAGD, TIGAR, HACL2, EDN1, ENO2, MAPK14, NOS2, HIGD2A, STBD1, CTNNB1, PDGFB, NEDD4L, SAP30, IDS, EFNA3, ANKZF1, CITED2, LALBA, JUN, HMOX1, IGFBP3, LEP, NR3C1, P4HTM, PTEN, SLC37A4, MYC, PHKG1, MAFF, PLAUR, ALDOA, UGP2, PGAM2, SDC2, TUBB6, THBS1, CA9, DUSP1, ELOC, EPOR, GPC4, SIAH2, ZNF292, EP300, TPD52, MT1E, EPAS1, FOS, FBP1, MGARP, PIK3CG, AKAP12, DDIT3, HS3ST1, STC1, VLDLR, SLC2A5, JMJD6, HK1, BAX, KLF6, PFKP, TGFB3, CAV1
